Paper: PMC9910615
Source: Rummagene, which extracts columns of genes from supplementary tables. Genes are given as human symbols even where the study used another organism, and not in the table's order.

Column: pnas.2209944120.sd17.xlsx-Sheet1-Unnamed_0
Caption: Dataset S17 (XLSX)  Click here for additional data file
Genes (212): TGFB3, PDCD11, TNF, RORC, FOS, NRP1, RELB, IL10RB, PIK3IP1, CCL5, TSC22D3, SNRPD2, STMN1, SP3, CMTM7, CSF2, CCR5, IL27, BCAP31, JUNB, TYMS, CCL3, LGALS3, TAGLN2, EOMES, SOCS2, SSNA1, CKLF, GZMB, CXCL3, IFNG, CCR8, DDX39B, SLAMF1, IL17A, NME1, FOXO1, SGK1, ASF1B, STAT1, IL27RA, GATA3, SLC15A3, IL1R2, IRF4, SELL, CCL20, INO80C, LAG3, MRPL18, RORA, EMG1, FOXP1, TAGAP, STAT4, PROCR, NDUFA5, ZFP36, REL, PMF1, PTGER4, ETS1, IL18R1, SPRY1, SMAD3, PCNA, CCR6, IL2RB, IL21R, PDGFB, IL22, ZBTB32, KIF5B, CBLB, IL5, IL16, GPR83, GEM, ITGAE, AURKB, SH2D1A, IRAG2, IKZF1, IL33, IL2RA, IL1RN, FCMR, IL13, TK1, IFNGR2, MAF, NDC80, SMC2, CD27, IKZF3, MAPKAPK3, IL6ST, IL4R, COLQ, CCR2, AHR, IL10, BCL2L11, CXCR5, SEC13, BATF, CMTM6, CDCA8, NFIL3, CD40LG, NUF2, XCL1, RGS2, RUNX2, KLRB1, RAMP1, CXCR6, SLA, CXCR3, IL21, STAT3, TBX21, MDH2, NAMPT, TACC3, IRAK1, ILF2, IL9, CD58, LTA, IGSF3, FOSL2, ERH, RUNX1, BIRC5, CDK4, IL17F, ICOS, TNFSF9, SIK1, COG6, HMGN2, NCF1, DDR1, PDCD1, PDLIM5, NUSAP1, ATF3, IL24, ISG20, S100A4, SPC25, GZMA, EGR2, CD5L, IRF1, LTB, IRAK4, TPX2, FAS, BUB3, TNFSF14, PSAT1, SNRPB, NEK6, RUNX3, ID3, IL10RA, CASP1, IL3, CXCL10, GPR65, CDS2, NETO2, RBPJ, SIGIRR, IRF8, CTLA4, IL18RAP, IL2, GBP2, ANTXR2, CXCL13, RRM2, IER3, HIF1A, CHD2, EPSTI1, EBI3, IL23R, LPAR6, TOP2A, CYSLTR1, HMGB2, KIF23, IL12RB1, SDHB, DDX5, MRPS14, CCL4, PRDM1, DNTT, MXI1, DPP4, ACSL4, CCR4, TSPAN6, MINK1, COXFA4, BANF1, PRKCQ, IL7R
